Paper: PMC13551524
Source: Rummagene, which extracts columns of genes from supplementary tables. Genes are given as human symbols even where the study used another organism, and not in the table's order.

Column: IMB-35-504-s002.xlsx-TableS12_Down_reg_Palp_T1-Gene_name
Genes (122): ABAT, ABCA5, ACO2, ACSBG1, ALG12, ARHGEF17, ARMC8, ASAP1, ATG4C, BOLL, C2CD5, CA14, CALCRL, CDK5RAP2, CES2, CLK2, CLUH, COQ2, CSRP1, CTPS1, CUL2, CYB5R3, DIS3, DNA2, DUSP14, DUSP23, EGR1, EXT2, FBXL20, FEM1B, FNIP1, FNTA, FNTB, GK5, GLRA3, GLS, GPD2, GTPBP2, GTSF1, HCRTR2, HPS5, HSPBAP1, IDH3G, IFT46, IYD, JPH3, KCNK18, KCNN2, KIRREL1, LBX1, LDB3, LMAN2, LMTK1, LRRC40, METTL13, MINPP1, MSH4, MSI1, MTCL3, MXI1, NCDN, NF2, NFIB, NFRKB, NID1, NPAS4, NRBP1, OGDHL, PAX3, PAX9, PCBP3, PCM1, PFKL, PHKA2, PHKB, PLAA, PNLDC1, PNPLA6, PNPLA8, PPRC1, PPT2, PRKCD, PRKX, PRODH, PSME4, PYGB, RBCK1, RBM38, RCAN2, REEP2, RNF31, RTF1, RYR2, SEC16A, SEC62, SERPINI1, SETX, SIK2, SLC25A22, SLC27A4, SLC4A3, SLC66A3, SLC8A3, SPAG7, SRRM2, STAC3, STX17, SULF1, TBC1D4, TBX10, TGFB1I1, TNNT2, TRAFD1, TTBK2, TYRP1, UBA1, VDAC2, WDR24, WDR26, WIPI2, XPNPEP3, ZER1

Column: IMB-35-504-s002.xlsx-TableS13_Enriched_Palp_T2-Gene_name
Genes (10): ACOX2, ACY1, AKR1C3, CEBPA, CHSY1, JARID2, NDNF, SEC14L2, SLC27A4, TH
